Source: Rummagene, which extracts columns of genes from supplementary tables. Genes are given as human symbols even where the study used another organism, and not in the table's order.

Genes (19): RPS2, RPL6, RPL7A, TUBA1B, RPS3A, RPSA, RPL12, HMGB1, LDHB, RPL7, DNAJA1, BTF3, HNRNPA1, RPL10A, RPL15, GAPDH, RPS11, RPS6, RPS15A
Column: ECE3-9-11185.nxml--Symbol
Caption: (being produced by each parental gene) indicated that most of the parental genes (~62%, 760/**1**)  The top 20 high‐yield parental genesRPSARPL7AGAPDHRPL7RPS6RPS2RPL15DNAJA1HNRNPA1TUBA1BRPL10AHMGB1RPL12BTF3RPS3ALDHB/RPS11RPL6RPS15A

Paper: PMC6802060
